Paper: PMC2391169
Source: Rummagene, which extracts columns of genes from supplementary tables. Genes are given as human symbols even where the study used another organism, and not in the table's order.

Column: 1471-2164-9-218-S2.doc-0-Additional_file_2_Functions_of_AIS_subfamily_members_in_the_AIS_2
Caption: an AIS gene; the 50 subfamilies were defined as "AIS subfamilies" (see Additional Files **2**)  Additional file 2Functions of AIS subfamily members in the AIS. Hs, Homo sapiens; Dm, Drosophila melanogaster; AIS, adaptive immune system  Click here for file
Genes (126): ABL1, ABL2, AKT1, AKT2, AKT3, ARAF, BCL3, BLNK, BMX, BRAF, BTK, CAMK2A, CAMK2B, CAMK2D, CAMK2G, CDC42, CHUK, CSK, DGKA, DGKB, DGKG, FOS, FOSB, FOSL2, GAB1, GAB2, GAB3, GNAI1, GNAI2, GNAI3, GNB1, GNB2, GNB3, GNB4, GNG12, GNG2, GNG3, GNG4, GNG5, GNG8, GRAP, GRB2, HRAS, IKBKB, ITK, JAK1, JAK2, JAK3, JUN, JUNB, JUND, KRAS, MAP2K1, MAP2K2, MAP2K3, MAP2K4, MAP2K6, MAP2K7, MAP3K4, MAP3K7, MAPK1, MAPK10, MAPK3, MAPK8, MAPK9, MATK, NFAT5, NFKB1, NFKB2, NFKBIA, NFKBIB, NFKBIE, PIAS1, PIAS2, PIAS3, PIAS4, PIK3CA, PIK3CB, PIK3CD, PIK3R1, PIK3R2, PIK3R3, PLCG1, PLCG2, PPP3CA, PPP3CB, PPP3R1, PRKAR1A, PRKAR1B, PRKCA, PRKCB, PRKCD, PRKCG, PRKCI, PRKCQ, PRKCZ, PTEN, PTPN11, PTPN6, RAC1, RAC2, RAC3, RAF1, RAP1A, RAP1B, REL, RELA, RELB, RHOA, RHOC, SHC1, SHC2, SHC3, SHC4, SOCS4, SOCS5, SOS1, SOS2, STAT5A, STAT5B, STAT6, TEC, TXK, VAV1, VAV2, VAV3
